Paper: PMC9289168
Gene lists read by software from the paper's tables and supplementary files (Rummagene). Names were converted to human gene symbols, whatever the organism studied; row order is not kept.

Column: Table2.docx-0-Gene_symbol
Caption: Click here for additional data file
Genes (32): ANGPTL4 BCL2A1 CCL20 CCL27 CD274 CD80 CLDN17 CTLA4 CXCL1 CXCL10 CXCL13 CXCL2 CXCL6 CXCL8 CXCL9 CXCR2 GABRA4 GSTA3 GZMB IDO1 IFNG IL12B IL17A IL1B IL24 LCN2 LDLR LEP MMP1 TNNI2 WIF1 WNT5A
